Source: Rummagene, which extracts columns of genes from supplementary tables. Genes are given as human symbols even where the study used another organism, and not in the table's order.

Genes (29): INPP5A PDE3B DIPK2A GPR26 SEMA6B SLIT3 CXXC5 ACVR1 SLC20A1 ZMYND12 FOSL1 ADAMTS2 ARAP3 SSTR3 NDST2 SCRN2 LRBA ZFP69B CDC14C ARHGAP26 CSNK2A1 TMEM9 OSBP2 MINAR1 ATP5MG ARHGAP15 UQCRC1 CMSS1 COL7A1
Column: mmc2.xlsx-S1_-_CAST-Seq_COL7A1-Closest_element

Genes (7): SLK PATL2 ELAC2 BMP6 FRG2B COL17A1 PTPRT
Column: mmc2.xlsx-S2_-_CAST-Seq_COL17A1-Closest_element

Paper: PMC11081867
